Paper: PMC2885998
Source: Rummagene, which extracts columns of genes from supplementary tables. Genes are given as human symbols even where the study used another organism, and not in the table's order.

Column: 1475-2867-10-16.nxml--Gene
Caption: for 16 hours before chemical treatment (0, 40, and 80-μM cisplatin with or without **2**)  Primer sequences for genes analyzedGAPDHABCC1ABCC5ABCC6NFkB1cMycCDKN1A
Genes (5): GAPDH, ABCC5, ABCC1, ABCC6, CDKN1A
